Gene lists read by software from the paper's tables and supplementary files (Rummagene). Names were converted to human gene symbols, whatever the organism studied; row order is not kept.

Genes (13): SELL, UNC93B1, LPXN, CD5, LCK, CD3E, SPI1, PTPRC, XCL1, LAG3, GATA3, GFI1, PTPN6
Column: Table_1.xlsx-Goat_BTM_HNGC-M52
Caption: The homologies, novel annotations, and the final lists of BTM genes are provided in **Supplementary Materials**  Click here for additional data file

Genes (12): BIRC2, NLRP3, TNFAIP3, RIPK2, CARD9, NLRC4, TLR4, BIRC3, RXRA, NFKBIA, PAK1, NOD2
Column: Table_1.xlsx-Goat_BTM_HNGC-M53
Caption: The homologies, novel annotations, and the final lists of BTM genes are provided in **Supplementary Materials**  Click here for additional data file

Genes (12): VAV1, BTK, RAC2, PIK3R3, PIK3CD, PIK3R5, SYK, INPP5D, PTPN6, BLNK, PLCG2, LYN
Column: Table_1.xlsx-Goat_BTM_HNGC-M54
Caption: The homologies, novel annotations, and the final lists of BTM genes are provided in **Supplementary Materials**  Click here for additional data file

Genes (12): RHOG, SPI1, CSF3R, LRP1, GRINA, DOK3, PDLIM7, RARA, RASGRP4, MBOAT7, PRKCD, ZYX
Column: Table_1.xlsx-Goat_BTM_HNGC-M55
Caption: The homologies, novel annotations, and the final lists of BTM genes are provided in **Supplementary Materials**  Click here for additional data file

Genes (11): DUSP1, CACNA2D3, HSPA6, IL1R2, ARRB1, IL1B, RASGRP4, DUSP6, CD14, FOS, ARRB2
Column: Table_1.xlsx-Goat_BTM_HNGC-M56
Caption: The homologies, novel annotations, and the final lists of BTM genes are provided in **Supplementary Materials**  Click here for additional data file

Genes (11): CD200, RRM2, BLK, CCL4, CD79A, CTLA4, KIT, IL1A, CSF3, OSM, IL23A
Column: Table_1.xlsx-Goat_BTM_HNGC-M57
Caption: The homologies, novel annotations, and the final lists of BTM genes are provided in **Supplementary Materials**  Click here for additional data file

Genes (11): DUSP6, LYN, JAM3, GAB2, NEDD4, BCL2, SPIB, TCF4, BLNK, PIK3CD, BTK
Column: Table_1.xlsx-Goat_BTM_HNGC-M58
Caption: The homologies, novel annotations, and the final lists of BTM genes are provided in **Supplementary Materials**  Click here for additional data file

Genes (9): TRIB1, MAPK14, BCL6, ZNF423, DUSP6, SOCS2, CCR7, CCR1, TIMP2
Column: Table_1.xlsx-Goat_BTM_HNGC-M59
Caption: The homologies, novel annotations, and the final lists of BTM genes are provided in **Supplementary Materials**  Click here for additional data file

Genes (30): CENPI, GINS1, CENPK, CDCA8, CENPM, CDC20, BUB1B, SPDL1, SPC25, MAD2L1, BIRC5, CENPE, ZWINT, BUB1, NDC80, PLK1, CENPN, ZWILCH, SKA1, ERCC6L, KIF2C, CENPF, CENPU, KIF18A, AURKB, CENPA, SGO2, NUF2, SPC24, CENPH
Column: Table_1.xlsx-Goat_BTM_HNGC-M6
Caption: The homologies, novel annotations, and the final lists of BTM genes are provided in **Supplementary Materials**  Click here for additional data file

Genes (16): DTX3, MEF2C, BANK1, CCN2, DIPK1B, GAB1, NAV1, ADARB1, LARGE1, PRKCZ, DHCR24, CD2, CHI3L2, CD19, CD28, SH2D2A
Column: Table_1.xlsx-Goat_BTM_HNGC-M60
Caption: The homologies, novel annotations, and the final lists of BTM genes are provided in **Supplementary Materials**  Click here for additional data file

Genes (12): KLRB1, CD96, IL2RB, PVRIG, TGFBR3, CD7, ADGRG1, KLRF1, S1PR5, KLRK1, NKG7, CD247
Column: Table_1.xlsx-Goat_BTM_HNGC-M61_0
Caption: The homologies, novel annotations, and the final lists of BTM genes are provided in **Supplementary Materials**  Click here for additional data file

Genes (8): CD247, CD96, CARD11, PRKCQ, KLRK1, KLRD1, ITK, ZAP70
Column: Table_1.xlsx-Goat_BTM_HNGC-M61_2
Caption: The homologies, novel annotations, and the final lists of BTM genes are provided in **Supplementary Materials**  Click here for additional data file

Genes (36): ICOSLG, GH1, CCN2, NDST3, GAB1, PSD3, ALKAL2, EBF1, CD9, UBASH3A, CD3G, ADCY9, NAV1, CD7, ELOVL4, RGL1, RNF150, PXYLP1, TRAT1, LRP12, CSRP2, STK32B, MAL, GXYLT2, GPM6B, ASIC1, HHIP, VPREB3, SCD, FKBP14, NTRK2, VSIG10, OGN, VPREB1, PTK2, SH2D1A
Column: Table_1.xlsx-Goat_BTM_HNGC-M62_0
Caption: The homologies, novel annotations, and the final lists of BTM genes are provided in **Supplementary Materials**  Click here for additional data file

Genes (11): HHIP, PTK2, ELOVL4, TMPRSS3, DTX3, GXYLT2, SMPD3, EBF1, VSIG10, ENG, ASIC1
Column: Table_1.xlsx-Goat_BTM_HNGC-M62_1
Caption: The homologies, novel annotations, and the final lists of BTM genes are provided in **Supplementary Materials**  Click here for additional data file

Genes (11): ARAP1, FLNA, MAP2K2, AKT1, TSC2, NAPA, PKN1, NR1H2, TGFB1, ARHGDIA, STXBP2
Column: Table_1.xlsx-Goat_BTM_HNGC-M63
Caption: The homologies, novel annotations, and the final lists of BTM genes are provided in **Supplementary Materials**  Click here for additional data file

Genes (13): CXCL8, IL13RA1, MARCKS, SIRPA, TNFAIP2, ANPEP, NINJ1, SOD2, IL1B, IL1RN, SLC15A3, BASP1, SLC31A2
Column: Table_1.xlsx-Goat_BTM_HNGC-M64
Caption: The homologies, novel annotations, and the final lists of BTM genes are provided in **Supplementary Materials**  Click here for additional data file

Genes (17): KMO, HMOX1, BTK, IDO1, CPVL, ALDH2, SLC7A7, CYBB, ADAP2, IFI30, FCER1G, CST3, MAFB, SHTN1, SLC31A2, CYP1B1, KYNU
Column: Table_1.xlsx-Goat_BTM_HNGC-M66
Caption: The homologies, novel annotations, and the final lists of BTM genes are provided in **Supplementary Materials**  Click here for additional data file

Genes (10): SERPING1, PLSCR1, BIRC3, CD38, IRF7, C1QC, RIGI, IFIH1, RSAD2, C2
Column: Table_1.xlsx-Goat_BTM_HNGC-M67
Caption: The homologies, novel annotations, and the final lists of BTM genes are provided in **Supplementary Materials**  Click here for additional data file

Genes (10): RIGI, TNF, IRF7, CXCL10, DHX58, ISG15, NFKBIA, CXCL8, TRIM25, IFIH1
Column: Table_1.xlsx-Goat_BTM_HNGC-M68
Caption: The homologies, novel annotations, and the final lists of BTM genes are provided in **Supplementary Materials**  Click here for additional data file

Genes (15): P2RX5, BTLA, CXCR5, CD19, ABCB4, CD72, CD79B, PTPRK, CD200, CD79A, CD22, PLPP5, PCDH9, ADAM28, MS4A1
Column: Table_1.xlsx-Goat_BTM_HNGC-M69
Caption: The homologies, novel annotations, and the final lists of BTM genes are provided in **Supplementary Materials**  Click here for additional data file

Genes (48): GZMA, GNLY, PRKCQ, ITK, BCL11B, NLRC3, GZMM, NELL2, CD6, GZMK, SH2D1A, FLT3LG, KLRB1, CD28, GZMB, IL7R, CD3G, CD3E, TIGIT, LCK, CD96, EOMES, LEF1, XCL1, PRF1, CD247, CD27, GPR171, TRAT1, NKG7, MAL, GIMAP7, SLA2, ITM2A, ICOS, SAMD3, RORA, GZMH, RASGRP1, ETS1, CD7, UBASH3A, CD2, PRKCH, CD3D, SIT1, ZAP70, GATA3
Column: Table_1.xlsx-Goat_BTM_HNGC-M7_0
Caption: The homologies, novel annotations, and the final lists of BTM genes are provided in **Supplementary Materials**  Click here for additional data file

Genes (47): NLRC3, CD28, CD5, SLAMF1, GATA3, TCF7, SIRPB1, CCL5, TXK, CD7, SLA2, ZAP70, ITPR3, MS4A1, RASGRP1, IL12RB1, RORA, IKZF1, IL21R, THEMIS, LCK, CCR7, EOMES, PRKCH, DPP4, CD2, RHOH, CAMK4, CD3D, KLRK1, ICOS, TIGIT, PTPN22, BCL11B, IL7R, CRTAM, LEF1, SIT1, CD3G, CD27, CD8A, ITK, SLAMF7, CORO1A, CD247, CD3E, PRKCQ
Column: Table_1.xlsx-Goat_BTM_HNGC-M7_1
Caption: The homologies, novel annotations, and the final lists of BTM genes are provided in **Supplementary Materials**  Click here for additional data file

Genes (42): SLAMF7, CLIC3, ZAP70, GZMH, ADGRG1, TRAT1, SFN, STAT4, PTGDR, GZMA, CD247, PRKCH, MYBL1, ITK, ARL4C, GZMB, GNLY, FASLG, PLEKHF1, KLRK1, XCL1, GIMAP7, RORA, HOPX, GZMM, SAMD3, PRKCQ, CD96, IL2RB, NLRC3, PRF1, CCL5, KLRF1, EOMES, TGFBR3, KLRD1, SH2D2A, NKG7, KLRB1, TBX21, S1PR5, IL18RAP
Column: Table_1.xlsx-Goat_BTM_HNGC-M7_2
Caption: The homologies, novel annotations, and the final lists of BTM genes are provided in **Supplementary Materials**  Click here for additional data file

Genes (15): RASGRP1, CD96, LCK, GLYR1, NELL2, THEMIS, LEF1, ZMYND11, SEPTIN6, PRKCQ, ATP8B2, CAMK4, KLF12, ETS1, RORA
Column: Table_1.xlsx-Goat_BTM_HNGC-M7_4
Caption: The homologies, novel annotations, and the final lists of BTM genes are provided in **Supplementary Materials**  Click here for additional data file

Genes (21): ZNF205, IL4I1, GP1BB, SIGLEC10, NUP62, MSC, MAPRE3, FUT7, ELAVL3, COL16A1, CLDN5, LTB4R2, ADARB1, SEC14L2, TCF15, PDLIM7, CFB, CDKN2B, PSD, SIX5, SIGLEC5
Column: Table_1.xlsx-Goat_BTM_HNGC-M70_0
Caption: The homologies, novel annotations, and the final lists of BTM genes are provided in **Supplementary Materials**  Click here for additional data file

Genes (10): SOX15, ELAVL3, PSD, PIK3CD, BOK, SIX5, TRAT1, CDKN2B, PDLIM7, FUT7
Column: Table_1.xlsx-Goat_BTM_HNGC-M70_1
Caption: The homologies, novel annotations, and the final lists of BTM genes are provided in **Supplementary Materials**  Click here for additional data file

Genes (10): CYP1B1, CD74, PTGS2, ASPH, ITPR3, FAR2, PLAUR, HMOX1, SLC27A2, RTN1
Column: Table_1.xlsx-Goat_BTM_HNGC-M71
Caption: The homologies, novel annotations, and the final lists of BTM genes are provided in **Supplementary Materials**  Click here for additional data file

Genes (23): PLEKHF2, ROCK1, UBA3, AP5M1, PHTF2, STK26, SACM1L, DEK, RNF138, NEK7, PANK3, FMR1, ITSN2, ORC4, RAP2C, MICU2, RNF6, ARID4B, MORC3, ATP11B, PTPN11, ZBTB11, ADNP
Column: Table_1.xlsx-Goat_BTM_HNGC-M72_0
Caption: The homologies, novel annotations, and the final lists of BTM genes are provided in **Supplementary Materials**  Click here for additional data file

Genes (14): AP5M1, NEK7, SACM1L, FMR1, ITSN2, PPP1R12A, IMPA1, PLEKHF2, ARID4B, SP3, MBNL1, ERBIN, VPS4B, DEK
Column: Table_1.xlsx-Goat_BTM_HNGC-M72_1
Caption: The homologies, novel annotations, and the final lists of BTM genes are provided in **Supplementary Materials**  Click here for additional data file

Genes (12): PLEKHF2, G3BP2, FMR1, STAG2, ZDHHC17, ERBIN, PPP1R12A, ARID4B, LBR, RNF111, SP3, SACM1L
Column: Table_1.xlsx-Goat_BTM_HNGC-M72_2
Caption: The homologies, novel annotations, and the final lists of BTM genes are provided in **Supplementary Materials**  Click here for additional data file

Genes (12): CEBPB, RIN2, IER3, HCAR2, TIMP2, FOS, MAML3, DUSP6, CCR1, PLXDC2, BCL6, TFEC
Column: Table_1.xlsx-Goat_BTM_HNGC-M73
Caption: The homologies, novel annotations, and the final lists of BTM genes are provided in **Supplementary Materials**  Click here for additional data file

Genes (11): ZC3H12D, LOXL1, SCD, CD3E, KCTD15, JUP, BTK, PPIL4, PSD3, MEF2C, CCN2
Column: Table_1.xlsx-Goat_BTM_HNGC-M74
Caption: The homologies, novel annotations, and the final lists of BTM genes are provided in **Supplementary Materials**  Click here for additional data file

Genes (20): IFIH1, ANXA3, RSAD2, BCL3, IL1B, HERC5, RIGI, CARD9, ELANE, DHX58, PTX3, CXCL10, FCER1A, C1QB, SERPING1, IRF7, RARA, PML, IFIT1, OAS1
Column: Table_1.xlsx-Goat_BTM_HNGC-M75
Caption: The homologies, novel annotations, and the final lists of BTM genes are provided in **Supplementary Materials**  Click here for additional data file

Genes (19): LIG1, H2AX, FEN1, FANCI, BRCA2, PCNA, PCDHB4, RFC2, RPA1, POLD1, RFC4, POLE2, BRCA1, RFC3, RAD51, RAD50, RFC5, FANCD2, GTF2H1
Column: Table_1.xlsx-Goat_BTM_HNGC-M76
Caption: The homologies, novel annotations, and the final lists of BTM genes are provided in **Supplementary Materials**  Click here for additional data file

Genes (32): EDNRA, COL4A1, MEF2C, CD9, VDR, SHANK3, COL6A2, TGFB1I1, POU4F1, CAMK1, SEMA6A, BCL11B, COL1A2, ADM, PDGFRA, FN1, COL4A2, IGFBP3, ENG, NPY, GATA3, PDGFRB, PTK2, COL6A3, JAM3, SNAI2, FZD8, SULF1, TCF4, COL5A2, JUP, THY1
Column: Table_1.xlsx-Goat_BTM_HNGC-M77
Caption: The homologies, novel annotations, and the final lists of BTM genes are provided in **Supplementary Materials**  Click here for additional data file

Genes (11): IL10, LAMC2, IL6, IL1RN, GSN, LAMB3, EDN1, MMP9, MMP19, SFN, IL23A
Column: Table_1.xlsx-Goat_BTM_HNGC-M78
Caption: The homologies, novel annotations, and the final lists of BTM genes are provided in **Supplementary Materials**  Click here for additional data file

Genes (9): TBXAS1, DPYD, FAM20C, ANPEP, TFEC, SULF2, RNASE4, MGAM, AQP9
Column: Table_1.xlsx-Goat_BTM_HNGC-M79
Caption: The homologies, novel annotations, and the final lists of BTM genes are provided in **Supplementary Materials**  Click here for additional data file

Genes (17): RAD54L, MELK, ORC6, E2F1, MTFR2, UBE2C, BRCA1, E2F2, ERCC6L, ZWINT, CDCA5, PARPBP, CCNA2, CIP2A, CDC25A, CDC6, ORC1
Column: Table_1.xlsx-Goat_BTM_HNGC-M8
Caption: The homologies, novel annotations, and the final lists of BTM genes are provided in **Supplementary Materials**  Click here for additional data file

Genes (17): TRAT1, FAM43A, GNG11, GAB1, CCN2, LARGE1, PLCB1, DIPK1B, ENG, CCR9, CRIM1, RGL1, NDST3, MEF2C, MARCHF3, BLNK, PTK2
Column: Table_1.xlsx-Goat_BTM_HNGC-M80
Caption: The homologies, novel annotations, and the final lists of BTM genes are provided in **Supplementary Materials**  Click here for additional data file

Genes (33): ITGB3, MYH10, LIN7A, FKBP1B, HHEX, TF, SPARC, CXCL12, CD14, PRAM1, CLU, MARCKS, PCSK6, PROS1, CSF1R, MMRN1, TLR7, ACTN1, CLEC5A, ITGA2B, NLRP3, TLR4, THBS1, PDGFA, SNCA, PTGS1, EHD3, BCL6, SELP, CCR2, CHI3L1, F5, FCER1G
Column: Table_1.xlsx-Goat_BTM_HNGC-M81
Caption: The homologies, novel annotations, and the final lists of BTM genes are provided in **Supplementary Materials**  Click here for additional data file

Genes (12): PDGFRA, COL1A1, SNAI2, PDGFRB, FAP, IGFBP5, DOCK4, NR2F2, FN1, LAMC1, COL1A2, SFRP2
Column: Table_1.xlsx-Goat_BTM_HNGC-M82
Caption: The homologies, novel annotations, and the final lists of BTM genes are provided in **Supplementary Materials**  Click here for additional data file

Genes (8): LY86, MEF2C, CD37, PCDH9, NR3C2, MS4A1, PKIG, BANK1
Column: Table_1.xlsx-Goat_BTM_HNGC-M83
Caption: The homologies, novel annotations, and the final lists of BTM genes are provided in **Supplementary Materials**  Click here for additional data file

Genes (9): CD96, ITGB7, ITGB2, SELL, ICAM3, VCAM1, ITGAL, ITGA4, JAML
Column: Table_1.xlsx-Goat_BTM_HNGC-M84
Caption: The homologies, novel annotations, and the final lists of BTM genes are provided in **Supplementary Materials**  Click here for additional data file

Genes (11): COL1A1, SERPINE1, CLU, THBS1, THBS2, SERPINA1, SPARC, VWF, TIMP1, COL1A2, FN1
Column: Table_1.xlsx-Goat_BTM_HNGC-M85
Caption: The homologies, novel annotations, and the final lists of BTM genes are provided in **Supplementary Materials**  Click here for additional data file

Genes (15): ACSM2B, CCL20, NFKBIA, SLAMF7, DUSP1, NFKB1, TRAF1, GCH1, CARD11, TNFAIP3, CCL4, IL1B, PDE4B, HS3ST3B1, TNFAIP6
Column: Table_1.xlsx-Goat_BTM_HNGC-M86_0
Caption: The homologies, novel annotations, and the final lists of BTM genes are provided in **Supplementary Materials**  Click here for additional data file

Genes (13): ACSM2B, IL1B, TNF, GCH1, SERPINB9, STAT4, IFNG, CD80, PDE4B, CCL20, CCL4, TNFAIP6, HS3ST3B1
Column: Table_1.xlsx-Goat_BTM_HNGC-M86_1
Caption: The homologies, novel annotations, and the final lists of BTM genes are provided in **Supplementary Materials**  Click here for additional data file

Genes (24): AQP9, SLC4A1, TLR4, ABCB6, KCNH2, RHAG, CD36, SLC11A1, CDH1, VDR, SLC15A3, SLC22A4, SLC25A21, TLR2, SLC14A1, ATP1B2, AQP1, NLRP3, DAPK1, ABCG2, HK3, SLC31A2, SLC7A7, HMOX1
Column: Table_1.xlsx-Goat_BTM_HNGC-M87
Caption: The homologies, novel annotations, and the final lists of BTM genes are provided in **Supplementary Materials**  Click here for additional data file

Genes (46): BCL2L14, MISP, ST14, CDH17, NOX1, PRR15L, POF1B, HEPH, MYO7B, ATP10B, PLS1, MUC13, CLDN3, RNF43, FA2H, ANKRD40CL, CDX2, METTL5, FABP1, GPA33, CDX1, PRSS2, LGALS4, FUT4, TMEM45B, NR1I2, KRT20, GMDS, XK, PIP5K1B, MAPK13, MYO1A, EPCAM, FOXA3, GPX2, GUCY2C, TMPRSS2, EPS8L3, GPR35, VIL1, CLDN7, CLDN4, FAM3D, MEP1A, TSPAN8, ACSL5
Column: Table_1.xlsx-Goat_BTM_HNGC-M88_0
Caption: The homologies, novel annotations, and the final lists of BTM genes are provided in **Supplementary Materials**  Click here for additional data file

Genes (12): HNF1B, HNF4G, LGALS4, EPS8L3, HNF4A, MUC13, PIP5K1B, GMDS, MISP, TPM1, MNX1, FOXA3
Column: Table_1.xlsx-Goat_BTM_HNGC-M88_1
Caption: The homologies, novel annotations, and the final lists of BTM genes are provided in **Supplementary Materials**  Click here for additional data file

Genes (11): PIP5K1B, HNF4G, CDH17, MISP, FOXA3, GUCY2C, EPCAM, HNF4A, HNF1B, TPM1, CALML4
Column: Table_1.xlsx-Goat_BTM_HNGC-M88_2
Caption: The homologies, novel annotations, and the final lists of BTM genes are provided in **Supplementary Materials**  Click here for additional data file

Genes (14): PLK2, DUSP2, EGR2, HBEGF, CD83, SIK1, EGR3, NR4A1, MAFF, CXCL8, CDKN1A, NR4A2, GEM, EGR1
Column: Table_1.xlsx-Goat_BTM_HNGC-M89_0
Caption: The homologies, novel annotations, and the final lists of BTM genes are provided in **Supplementary Materials**  Click here for additional data file

Genes (10): RGS1, INHBA, EGR2, CD83, ATF3, DUSP1, DUSP2, NR4A2, EGR3, NR4A1
Column: Table_1.xlsx-Goat_BTM_HNGC-M89_1
Caption: The homologies, novel annotations, and the final lists of BTM genes are provided in **Supplementary Materials**  Click here for additional data file

Genes (11): TNF, TNFSF13, LTA, LIF, CCR7, LYN, TLR4, CEBPE, CBFA2T3, HHEX, SPI1
Column: Table_1.xlsx-Goat_BTM_HNGC-M9
Caption: The homologies, novel annotations, and the final lists of BTM genes are provided in **Supplementary Materials**  Click here for additional data file

Genes (12): CDX1, RNF186, GIPC2, CRABP2, HNF4G, HMGCS2, SLC3A1, PPP1R14D, NR1I2, MYO1A, SLC39A5, DDC
Column: Table_1.xlsx-Goat_BTM_HNGC-M90
Caption: The homologies, novel annotations, and the final lists of BTM genes are provided in **Supplementary Materials**  Click here for additional data file

Genes (9): PROK2, CXCR2, CX3CR1, CXCL13, CCR7, ANXA1, CCL19, F2R, CCL5
Column: Table_1.xlsx-Goat_BTM_HNGC-M91
Caption: The homologies, novel annotations, and the final lists of BTM genes are provided in **Supplementary Materials**  Click here for additional data file

Genes (5): CYP1B1, CYP3A7, MGST1, PTGS2, TBXAS1
Column: Table_1.xlsx-Goat_BTM_HNGC-M92
Caption: The homologies, novel annotations, and the final lists of BTM genes are provided in **Supplementary Materials**  Click here for additional data file

Genes (10): LIF, PTCH1, OSM, PRKCA, TGFBR3, CRTAM, IL23A, CAMK4, PLAU, TNF
Column: Table_1.xlsx-Goat_BTM_HNGC-M93
Caption: The homologies, novel annotations, and the final lists of BTM genes are provided in **Supplementary Materials**  Click here for additional data file

Genes (12): EGR3, ID1, IL6, DUSP1, NR4A3, PPP1R15A, EPHA2, NR4A2, NR4A1, PLK2, CDKN1A, CCN1
Column: Table_1.xlsx-Goat_BTM_HNGC-M94
Caption: The homologies, novel annotations, and the final lists of BTM genes are provided in **Supplementary Materials**  Click here for additional data file

Genes (16): ITGB2, PTPRC, FGL2, CD53, ITGAM, PLEK, FYB1, IL10RA, AIF1, ITGAL, GIMAP6, SELL, HCLS1, ITGA4, IRF8, EVI2B
Column: Table_1.xlsx-Goat_BTM_HNGC-M95_0
Caption: The homologies, novel annotations, and the final lists of BTM genes are provided in **Supplementary Materials**  Click here for additional data file

Genes (10): HOXB2, NKX2-3, PRDM16, HOXA9, HOXA4, HOXA11, HOXB3, HOXA2, CPNE8, HOXB7
Column: Table_1.xlsx-Goat_BTM_HNGC-M96
Caption: The homologies, novel annotations, and the final lists of BTM genes are provided in **Supplementary Materials**  Click here for additional data file

Genes (9): MME, BIVM, LAMC1, VPREB1, RUNX2, MEF2C, P4HA2, RGL1, GATA3
Column: Table_1.xlsx-Goat_BTM_HNGC-M97
Caption: The homologies, novel annotations, and the final lists of BTM genes are provided in **Supplementary Materials**  Click here for additional data file

Genes (12): NDNF, DMD, ADH7, OPRM1, HOXC10, GRIN2B, BPIFA1, VSNL1, EPPIN, ERBB4, GFRA3, HTR3B
Column: Table_1.xlsx-Goat_BTM_HNGC-M98_0
Caption: The homologies, novel annotations, and the final lists of BTM genes are provided in **Supplementary Materials**  Click here for additional data file

Genes (5): GRIN2B, TUBB4B, BPIFA1, SLC7A11, DMD
Column: Table_1.xlsx-Goat_BTM_HNGC-M98_1
Caption: The homologies, novel annotations, and the final lists of BTM genes are provided in **Supplementary Materials**  Click here for additional data file

Genes (9): GREM1, FSTL1, PDGFRA, EPHA2, CAV1, MRGPRF, CCN2, CCN1, INHBA
Column: Table_1.xlsx-Goat_BTM_HNGC-M99
Caption: The homologies, novel annotations, and the final lists of BTM genes are provided in **Supplementary Materials**  Click here for additional data file

Genes (24): CD3G, LRRN3, ITM2A, CD2, CD6, SIT1, SIRPB1, NDFIP2, TMEM106C, PTPRCAP, ANKH, SLC38A1, CXCR6, FLT3LG, CD3E, CD320, LAG3, NPDC1, GPR171, CD28, SLC37A3, ICOS, MAL, CCDC167
Column: Table_1.xlsx-Goat_BTM_HNGC-S0
Caption: The homologies, novel annotations, and the final lists of BTM genes are provided in **Supplementary Materials**  Click here for additional data file

Genes (33): DLL1, SLAMF7, S1PR5, CX3CR1, PVRIG, PDGFRB, IL18RAP, PTGER2, NCAM1, KIT, TGFBR3, ATP9A, IL18R1, TNFSF14, SLCO4C1, TMEM64, KLRF1, SLC7A5, SYNGR3, ADGRG5, FASLG, NCR1, KLRK1, TIE1, PTGDR, TNFSF11, ENPP5, IL2RB, ELOVL6, HAVCR2, IL12RB2, ATP8B4, GPR82
Column: Table_1.xlsx-Goat_BTM_HNGC-S1
Caption: The homologies, novel annotations, and the final lists of BTM genes are provided in **Supplementary Materials**  Click here for additional data file

Genes (65): SFXN3, P2RY6, MCUR1, ABCA6, DENND1B, TSPAN15, PLXND1, JAG1, SLCO2B1, SERINC5, DCSTAMP, ITPRIPL2, SPINT2, CD86, CD151, LHFPL2, CD1E, SLC38A6, ABHD12, TREM2, SUCNR1, MFSD1, STAB1, IFNGR1, PSEN2, SLC7A11, ATP1B1, CCRL2, LRFN4, SLC49A4, IL1R2, ENG, SLC7A8, TACSTD2, EMP1, ADAM9, SLC27A3, KMO, NRP1, SRD5A3, ACE, CD9, ADAM12, CD1A, ABCC3, FCER1A, PLXDC2, CRIM1, GPR137B, TMEM144, IL1R1, SLC1A3, SLAMF8, PLD3, PTGFRN, SLC26A11, LPCAT2, CSF1R, TTYH3, GPNMB, FZD5, SLC36A1, FZD1, TMEM51, IGSF6
Column: Table_1.xlsx-Goat_BTM_HNGC-S10
Caption: The homologies, novel annotations, and the final lists of BTM genes are provided in **Supplementary Materials**  Click here for additional data file

Genes (35): TTYH2, NRP2, COLEC12, PDCD1LG2, CD274, EREG, PRRG4, CD80, TGFA, ANTXR2, TMCC3, ITGB8, IL3RA, RNF144B, SLC31A2, TMEM140, CSF2RB, LY75, SIGLEC1, CALCRL, SLCO5A1, KITLG, TNFSF13B, GPR157, CD58, SLC41A2, ELOVL7, SLC43A2, IFI6, LRRC32, IL13RA1, CD40, SGPP2, LAMP2, NINJ1
Column: Table_1.xlsx-Goat_BTM_HNGC-S11
Caption: The homologies, novel annotations, and the final lists of BTM genes are provided in **Supplementary Materials**  Click here for additional data file

Genes (135): PCDHB4, IL13RA2, CELSR1, JAM3, GABBR1, ARHGAP42, GPR6, PCDH20, AVPR1A, IFNLR1, PTH2R, CNTNAP3, FLRT2, CD200, LRRC19, SCN1A, CDH5, OR2J3, ADAM28, SLC24A1, ROBO2, TRHDE, ABCB4, SELE, NOX4, MOGAT2, CD37, CXCR5, TAAR2, ADGRB3, IMPG2, NLGN4Y, SGCE, LY9, LRRTM4, SLC5A7, EDNRB, SLC26A7, PCDHA3, SLC30A10, TPTE, PCDH9, GHR, ADAM7, SLC12A1, PPP1R3A, TRPC7, PCDH10, OR11A1, JAM2, BTLA, MS4A1, TMEFF2, GPR85, GJC1, CHL1, SCN3A, CD72, TACR3, PDPN, SLC44A5, CLCA4, TMEM100, SLITRK6, GP5, ENG, LRP1B, ITM2C, PLP1, TLR10, CHRNB4, CADM2, GPR87, PLD4, CD24, KCND2, PLPPR4, ADGRV1, KCNMB3, PDZK1IP1, NMBR, SSPN, CYFIP1, TMEM156, PCDHB15, HTR1E, IL5RA, EPHA3, NLGN1, CD79B, HRH4, CSMD1, SEMA4B, SLC17A6, CXADR, GPR37, TRPC1, CCR6, POPDC3, TMEM47, HHLA2, TSPAN13, NCAM2, SLC13A1, HEPACAM2, CNR1, NDUFA3, GRM5, TM4SF20, SLC6A15, PCDHB14, ADGRL2, ASTN1, ITGB6, LHCGR, HEPH, NPY1R, FREM2, AGTR1, OR12D3, ADGRF5, CD22, NT5E, CD180, PTPRK, CD19, PTPRR, P2RX5, SYT2, ADGRL3, KCNE4, GABRA5, PCDHB10, CD79A, CCR9
Column: Table_1.xlsx-Goat_BTM_HNGC-S2
Caption: The homologies, novel annotations, and the final lists of BTM genes are provided in **Supplementary Materials**  Click here for additional data file

Genes (21): HM13, TXNDC15, CAV1, TRAM2, PLPP2, KRTCAP2, CLPTM1L, SLC5A4, TEK, KCNN3, GP1BB, CHRM1, KCNG2, SLC44A1, SDC1, TMEM37, SCARB2, DRD4, SLC16A14, AMIGO3, KCNH1
Column: Table_1.xlsx-Goat_BTM_HNGC-S3
Caption: The homologies, novel annotations, and the final lists of BTM genes are provided in **Supplementary Materials**  Click here for additional data file

Genes (78): ABCA1, ASGR1, CSF3R, CD33, CD36, SLC24A4, TMTC2, TLR2, ADGRE1, MBOAT7, ANO10, ADGRD1, P2RY13, SLC16A3, PYCARD, KCNE3, ITGAM, TREM1, ASGR2, ADGRE2, NFAM1, SLC7A7, GLIPR1, LRP1, TMEM154, S1PR3, C5AR1, JAML, C1orf162, FCGR1A, CCR2, PLPPR2, PLXND1, TMEM71, MCTP1, MGAM, SLC11A1, PTGIR, BRI3, STEAP4, PECAM1, P2RX1, VNN2, CD93, SLC46A2, FCER1A, MCEMP1, PTAFR, CCR1, NRROS, MARCO, GPER1, CLEC12A, LTBR, SPNS1, MFSD1, FCGRT, TNFSF12, TNFRSF1B, HCAR2, AGTRAP, APCDD1, TLR5, TLR4, KCNQ1, FXYD6, SIRPB1, P2RY2, PTPRE, IL1R2, CD163, FCAR, IL6R, SLC40A1, CD4, PIP4P2, TMEM121B, CD302
Column: Table_1.xlsx-Goat_BTM_HNGC-S4
Caption: The homologies, novel annotations, and the final lists of BTM genes are provided in **Supplementary Materials**  Click here for additional data file

Genes (73): SLC7A8, CD274, SLC7A11, LHFPL2, PLPP3, CXCL16, ABCC3, TREM2, TMEM51, PRRG4, TGFA, ITPRIPL2, AGPAT3, CALCRL, CD83, LRFN4, SLAMF8, EMP1, SIGLEC1, SLC38A6, SLC6A6, JAG1, PSEN2, FZD5, MSR1, CSF2RB, IL1R1, SLC49A4, CRIM1, ATP1B1, ADAM12, NRP2, GRINA, GPR157, CD58, CD9, GPR137B, DENND1B, SDC2, SLC41A2, ABHD12, CD1E, GJB2, OLR1, PDCD1LG2, LRP11, P2RY6, DCSTAMP, ATP1B2, ALCAM, KMO, GPNMB, SLC36A1, LAMP2, ACE, SRD5A3, CCRL2, ADAM9, TMEM158, RAMP1, TFRC, SLCO2B1, PTGFRN, NRP1, TSPAN33, SUCNR1, SPINT2, COLEC12, TNFRSF11A, TACSTD2, SLC1A3, TM2D2, ABCA6
Column: Table_1.xlsx-Goat_BTM_HNGC-S5
Caption: The homologies, novel annotations, and the final lists of BTM genes are provided in **Supplementary Materials**  Click here for additional data file

Genes (9): TMEM200A, TSPAN5, LAG3, SV2A, GPR19, ADGRG5, F2R, CCDC167, NDFIP2
Column: Table_1.xlsx-Goat_BTM_HNGC-S6
Caption: The homologies, novel annotations, and the final lists of BTM genes are provided in **Supplementary Materials**  Click here for additional data file

Genes (13): GPR171, SLC37A3, SIT1, IL17RB, SLC4A7, ITM2A, CLDND1, TMEM200A, GPR15, MAL, CCDC167, CD28, CD3G
Column: Table_1.xlsx-Goat_BTM_HNGC-S7
Caption: The homologies, novel annotations, and the final lists of BTM genes are provided in **Supplementary Materials**  Click here for additional data file

Genes (47): HVCN1, HTR1E, CD37, JAM2, IMPG2, SLC38A11, OR1G1, ITGB6, EDNRB, CCR6, CHRNB4, CDH5, GHSR, KCNE4, MUC15, P2RY14, PLPP5, HHLA2, PCDH20, CNTNAP3, CD200, SMIM14, PCDHB14, CXCR4, SELE, CLCA4, TAS2R7, BTLA, LGR4, KCNJ16, KCNMB3, IL13RA2, GPR6, GABRE, TSPAN13, ADGRF5, GABBR1, BTC, HRH4, SLC26A3, TRHR, PCDHB4, CD72, CNR1, SLC24A1, GRM5, TLCD4
Column: Table_1.xlsx-Goat_BTM_HNGC-S8
Caption: The homologies, novel annotations, and the final lists of BTM genes are provided in **Supplementary Materials**  Click here for additional data file

Genes (31): CD52, LINGO1, CLDN17, SCN1A, NLGN4Y, CSMD1, GLP2R, CHL1, NCAM2, TNFRSF17, EPHA3, FREM2, CXADR, SORCS3, OR11A1, CCR9, SSPN, CADM2, TRHDE, NOX4, GRAMD1C, PTPRR, TACR3, JAM3, GJC1, ITM2C, NPY1R, NLGN1, ASTN1, ADAM2, PCDHA3
Column: Table_1.xlsx-Goat_BTM_HNGC-S9
Caption: The homologies, novel annotations, and the final lists of BTM genes are provided in **Supplementary Materials**  Click here for additional data file

Paper: PMC8521192 (part 4 of 4)
